Paper: PMC8035342
Gene lists read by software from the paper's tables and supplementary files (Rummagene). Names were converted to human gene symbols, whatever the organism studied; row order is not kept.

Column: 41467_2021_22179_MOESM5_ESM.xlsx-Sheet1-Unnamed_1
Caption: siRNA sequences in Supplementary dataset **2**  Supplementary Data 2
Genes (53): FOXO3, MAPK8, ATF2, CREB1, ATF1, NFATC3, ADORA3, MAFK, NFATC2, EN1, SIK3, FOSL1, POU2F1, ADORA1, JUN, NFATC1, PPP3CA, TEAD4, MAPK3, EGR1, RUNX1, CEBPG, ADORA2B, ATF4, EP300, SIK1, RUNX2, MAFG, SIK2, NFIC, DUSP1, FOS, PPP3CC, MAPK1, TEAD3, FOSL2, USF2, ELK1, TEAD1, ATF3, DUSP4, MITF, MAPK10, CEBPB, KLF5, PRKAA1, JUNB, PRKACA, ADORA2A, PPP3CB, NR2F1, JUND, MAPK9

Column: 41467_2021_22179_MOESM7_ESM.xlsx-Munka1-Gene_names
Caption: DNA binding proteins from the nuclear fraction of U2OS cells treated with CGS for **4**  Supplementary Data 4
Genes (39): RUNX2, BACH1, FOSL2, CREB1, KLF5, CLOCK, ZNF609, UBTF, CUX1, RUNX1, SATB1, ZNF148, TTF2, CGGBP1, ZNF638, CEBPG, ZNF512, TBX3, USF2, SMARCA4, JUN, TFAM, MLLT1, RREB1, MAFF, CEBPB, TRPS1, ZFHX3, MAFG, SLTM, GATA4, EGR1, HOXB9, POU2F1, RUNX3, ZNF117, ZNF608, MAZ, ZNF512B
